Paper: PMC12152659
Gene lists read by software from the paper's tables and supplementary files (Rummagene). Names were converted to human gene symbols, whatever the organism studied; row order is not kept.

Column: main.nxml--RT-PCR
Genes (27): NRF1, FOXO1, TFAM, GDF15, COX4I2, UCP2, ATP1B3, HNF4A, FGF21, ATP2B1, ATP2B4, FXYD1, PPARA, FXYD5, HADHA, POMC, ACOX1, ATP1B1, PPARG, ATP1A1, LEAP2, FXYD6, NPY, ATP2B2, PCK2, PPRC1, HMGCS2
